Paper: PMC11383905
Gene lists read by software from the paper's tables and supplementary files (Rummagene). Names were converted to human gene symbols, whatever the organism studied; row order is not kept.

Column: 18_2024_5420_MOESM1_ESM.pdf-29-Unnamed_0; 18_2024_5420_MOESM1_ESM.pdf-29-Unnamed_2
Genes (6): ALKBH5 FTO GAPDH METTL14 METTL3 WTAP

Column: 18_2024_5420_MOESM1_ESM.pdf-30-METTL3
Genes (5): ALKBH5 FTO GAPDH METTL14 WTAP

Column: 18_2024_5420_MOESM1_ESM.pdf-37-Unnamed_0
Genes (5): ENPP1 GAPDH HILPDA WTAP YTHDF1
